Source: Rummagene, which extracts columns of genes from supplementary tables. Genes are given as human symbols even where the study used another organism, and not in the table's order.

Genes (11): MXD1 TNKS TPD52L1 SPMAP2L ADGRA3 FAM53B ADAMTS18 POLR1D TLL1 GNA12 THSD7B
Column: btae173_supplementary_data.pdf-1-method

Genes (8): RAD51B SMAD3 IGSF5 MRPS28 FAM53B EEF1AKMT2 GNA12 SUPT3H
Column: btae173_supplementary_data.pdf-3-method

Genes (7): SMAD3 AMZ1 FAM53B GNA12 EEF1AKMT2 SOX5 MRPS28
Column: btae173_supplementary_data.pdf-4-method

Paper: PMC11034987
